Paper: PMC10172467
Source: Rummagene, which extracts columns of genes from supplementary tables. Genes are given as human symbols even where the study used another organism, and not in the table's order.

Column: fcvm-10-1146225.nxml--Gene
Caption: than −7 kcal/mol indicates a strong binding. The molecular docking results were shown in **Table 2**  Molecular docking results of sirolimus and 10-hub genesCCL2CCL5CCR2CD48CD68IGF1IL10LCP2PTPRCRAC2
Genes (15): CCL2, CCL5, CCR2, CD48, CD68, EGF, FCGR3A, IGF1, IL10, IL2RG, ITGB2, LCP2, PIK3R1, PTPRC, RAC2

Column: fcvm-10-1146225.nxml--Name
Caption: than −7 kcal/mol indicates a strong binding. The molecular docking results were shown in **Table 2**  Molecular docking results of sirolimus and 10-hub genesCCL2CCL5CCR2CD48CD68IGF1IL10LCP2PTPRCRAC2
Genes (10): CCL2, CCL5, CCR2, CD48, CD68, IGF1, IL10, LCP2, PTPRC, RAC2
